Paper: PMC12638940
Source: Rummagene, which extracts columns of genes from supplementary tables. Genes are given as human symbols even where the study used another organism, and not in the table's order.

Column: 41540_2025_Article_603.nxml-Table_1-Neighbour_name
Genes (9): FYN, ITGB1, LCK, MAPK3, MAPK8, PRKCA, SRC, STAT1, TRAF6

Column: 41540_2025_Article_603.nxml-Table_1-Unnamed_7
Genes (8): BRAF, EGFR, ERBB2, FGFR3, JAK2, MTOR, PDGFRB, RAF1

Column: 41540_2025_603_MOESM3_ESM.xlsx-all-neighbour_name_-_universal; 41540_2025_603_MOESM3_ESM.xlsx-IUPred-neighbour_name_-_universal; 41540_2025_603_MOESM3_ESM.xlsx-BPS_all-neighbour_name_-_universal; 41540_2025_603_MOESM3_ESM.xlsx-BPS_IUPred-neighbour_name_-_universal
Genes (1093): ABI1, ABL1, ABL2, ACP1, ADAM17, AFDN, AGAP2, AGER, AGK, AGRN, AGT, AIFM1, AKAP1, AKAP9, AKR1C3, AKT1, AKT1S1, AKT2, AKT3, ALDH1A2, ALK, AMER1, ANAPC1, ANAPC11, ANGPT1, ANGPT2, ANXA1, APAF1, APC, APOBEC3G, AR, AREG, ARF1, ARF4, ARF6, ARIH1, ARNT, ARPC2, ARPC5, ARRB2, ASH2L, ATAD2, ATF1, ATF2, ATF3, ATF4, ATM, ATR, AURKA, AURKB, AUTS2, AXIN1, AXIN2, B2M, BAK1, BATF, BAX, BBC3, BCAP31, BCAR1, BCL10, BCL11A, BCL3, BCOR, BDNF, BECN1, BHLHE40, BIK, BIN1, BIRC2, BIRC6, BLK, BLNK, BMAL1, BMX, BNIP3, BNIP3L, BRCA1, BTC, BTK, BTRC, BUB1, BUB1B, BUB3, CAMK2A, CAMK2B, CAMK2D, CAMK2G, CARD9, CARM1, CASK, CASP1, CASP10, CASP3, CASP4, CASP7, CASP8, CASP9, CASTOR1, CASTOR2, CBFB, CBL, CBLB, CBLC, CBX1, CBX5, CCL14, CCNA2, CCND1, CCNE1, CCNE2, CCNH, CCR1, CCR10, CCR2, CCR3, CCR4, CCR5, CCR6, CCR7, CCR8, CCR9, CD19, CD247, CD28, CD3D, CD3E, CD3G, CD4, CD40, CD40LG, CD55, CD79A, CD79B, CD80, CD86, CD8A, CD8B, CDC16, CDC20, CDC25A, CDC26, CDC27, CDC37, CDC42, CDC6, CDH1, CDH5, CDK1, CDK2, CDK4, CDK5, CDK7, CDKN1A, CDKN1B, CDKN2C, CDKN2D, CEBPA, CEBPB, CEBPD, CFTR, CHD9, CHKA, CHUK, CISH, CITED1, CITED2, CKS1B, CLOCK, CNTF, COMP, COP1, CRADD, CREB1, CREB3, CREB3L1, CREB3L4, CREB5, CREBBP, CREM, CRK, CRKL, CRTC2, CSF1, CSF1R, CSF2, CSF2RB, CSF3, CSF3R, CSH1, CSK, CSNK1A1, CSNK1D, CSNK1E, CTBP1, CTCF, CTNNA1, CTNNB1, CTNND1, CTSB, CTSC, CTSD, CTSF, CTSH, CTSL, CTSO, CTSS, CTSV, CTSW, CTSZ, CUL1, CUL2, CUL3, CUL5, CX3CR1, CXCR1, CXCR2, CXCR3, CXCR4, CXCR5, CXCR6, CYFIP1, CYFIP2, CYTH2, DAB1, DAB2IP, DAXX, DEPTOR, DHRS2, DIABLO, DNAJA3, DNM1, DNM2, DOCK7, DOK2, DPEP1, DPY30, DVL2, DVL3, E2F1, E2F2, E2F3, E2F4, E2F5, E2F6, EBP, ECD, EDN1, EDNRA, EED, EFNA1, EFNA2, EFNA3, EFNA4, EGF, EGFR, EGLN1, EGLN3, EGR1, ELK1, ELOB, ELOC, EML4, ENAH, EP300, EPAS1, EPHA1, EPHA3, EPHA4, EPHA5, EPHA6, EPHA7, EPHB1, EPHB2, EPHB4, EPHB6, EPO, EPOR, EPS15, EPS8, ERBB2, ERBB4, ERBIN, ESR1, ESR2, ETS1, ETS2, EZR, FABP1, FADD, FBXL7, FBXO5, FBXW11, FBXW7, FCER1A, FCER1G, FCGR2B, FCGR3A, FER, FES, FGF1, FGF10, FGF16, FGF18, FGF19, FGF2, FGF21, FGF23, FGF3, FGF4, FGF5, FGF7, FGF8, FGF9, FGFBP1, FGFR1, FGFR2, FGFR3, FGFR4, FGR, FKBP1A, FKBP8, FLI1, FLT1, FLT3, FLT3LG, FLT4, FOS, FOSB, FOSL1, FOSL2, FOXA1, FOXA2, FOXF1, FOXM1, FOXO1, FOXO3, FRS2, FYN, FZD2, FZD3, FZR1, GAB1, GAB2, GABPA, GADD45A, GATA1, GATA2, GATA3, GDNF, GFRA1, GHR, GLI1, GLI2, GLI3, GMNN, GNAI1, GNAI2, GNAI3, GNAO1, GNAZ, GNB3, GNB4, GNB5, GNG11, GNG12, GNG13, GNG2, GNG3, GNG4, GNG5, GNG7, GNG8, GRAP2, GRB10, GRB2, GRHL3, GSDMD, GSK3B, GTF2I, GTSE1, GZMB, H1-3, H3-3A, H3C1, H4C1, HAMP, HBEGF, HCK, HCST, HDAC1, HDAC2, HDAC3, HECW1, HELZ2, HERC5, HES5, HES6, HEY1, HEY2, HEYL, HGS, HIF1A, HIF3A, HIPK2, HIVEP3, HLA-A, HLA-DPA1, HLA-DPB1, HLA-DQA1, HLA-DRA, HLA-DRB1, HLA-DRB5, HLA-E, HLF, HNF1A, HNF4A, HNF4G, HNRNPR, HOXB9, HOXC5, HOXC6, HPN, HRAS, HSF1, HSP90AA1, HSPG2, HTT, HUS1, IBTK, IFNA1, IFNA21, IFNA8, IFNAR1, IFNAR2, IFNB1, IFNE, IFNG, IFNGR1, IFNGR2, IFNL3, IFNLR1, IGBP1, IGF1, IGF1R, IGF2, IGFALS, IGFBP3, IHH, IKBKB, IKBKG, IKZF3, IL10, IL10RA, IL10RB, IL11, IL12A, IL12B, IL12RB1, IL13, IL13RA2, IL15, IL15RA, IL17D, IL19, IL1B, IL1R1, IL1R2, IL1RAP, IL1RN, IL2, IL20, IL20RA, IL21, IL21R, IL22, IL22RA1, IL23A, IL23R, IL24, IL27, IL27RA, IL2RA, IL2RB, IL2RG, IL3, IL33, IL33R, IL3RA, IL4, IL4R, IL5, IL6R, IL6ST, IL7, IL7R, IL9, INPP5D, INSR, IRAK1, IRAK4, IRF1, IRF4, IRF5, IRF9, IRS1, IRS2, IRS4, ISG15, ITCH, ITGA1, ITGA2, ITGA2B, ITGA3, ITGA6, ITGAM, ITGAV, ITGB1, ITGB2, ITGB3, ITGB4, ITK, JAK1, JAK2, JAK3, JUNB, JUND, JUP, KAT2A, KAT2B, KCNH2, KDM5B, KDM6A, KDR, KIAA1549, KIT, KITLG, KLF1, KLRD1, KLRK1, KMT2A, KMT2B, KMT2C, KMT2D, KMT2E, KPNB1, KRAS, KRT6A, KSR1, LAT, LCK, LCP2, LEF1, LEP, LEPR, LIF, LIFR, LIMD1, LPAR1, LPAR2, LPIN1, LRIG1, LRP8, LRPPRC, LTA, LTB, LTBR, LYN, MAD2L1, MAF, MAF1, MAGEA12, MAGEA2, MAGEA3, MAGEB2, MALT1, MAML1, MAML2, MAP2K1, MAP2K2, MAP2K3, MAP2K4, MAP2K5, MAP2K6, MAP2K7, MAP3K1, MAP3K11, MAP3K2, MAP3K3, MAP3K5, MAP4K1, MAPK1, MAPK10, MAPK13, MAPK3, MAPK6, MAPK8, MAPK9, MATK, MAX, MDK, MECOM, MECP2, MED1, MEF2C, MEF2D, MET, MITF, MMP9, MPL, MS4A2, MST1, MST1R, MTF2, MTOR, MUC1, MYBL1, MYC, MYD88, MYO6, MYOD1, MYOG, NACC1, NCK1, NCKAP1, NCKAP1L, NCOA1, NCOA2, NCOA3, NCOA6, NFATC1, NFATC2, NFATC3, NFE2, NFE2L2, NFIC, NFKB2, NFKBIA, NFKBIB, NFYA, NGF, NGFR, NKD2, NKX3-1, NLRP3, NOD2, NOP53, NOS2, NOS3, NOTCH1, NOTCH2, NOTCH3, NOTCH4, NPAS2, NR0B2, NR1H3, NR3C1, NR4A1, NR4A3, NRF1, NRG1, NRG2, NSD2, NTF3, NTF4, NTRK1, NTRK2, NTRK3, NUMB, NUP210, OGT, ORC1, OSM, OSMR, PAG1, PAGR1, PAK1, PAK2, PAK4, PAK5, PAK6, PAPSS1, PAX5, PAXIP1, PCNA, PDGFB, PDGFC, PDGFD, PDGFRA, PDGFRB, PDK1, PDK2, PDPK1, PEBP1, PECAM1, PGF, PGR, PHB1, PHF19, PHLPP1, PIAS3, PIAS4, PICALM, PIK3C2B, PIK3C2G, PIK3CD, PIK3R1, PIK3R2, PIK3R5, PIK3R6, PIM1, PIN1, PIP5K1C, PKN1, PLAU, PLAUR, PLCB2, PLCB3, PLCB4, PLCG1, PLCG2, PLD1, PLD2, PLK1, PML, POU2F1, POU2F2, POU4F1, PPARA, PPARD, PPARG, PPARGC1A, PPP1CA, PPP1CB, PPP1CC, PPP2CA, PPP2R1A, PPP2R1B, PPP2R2A, PPP2R2B, PPP2R2C, PPP2R2D, PPP2R3A, PPP2R3B, PPP2R5C, PPP2R5E, PPP4C, PPP5C, PPP6C, PRAME, PREX1, PRICKLE1, PRKAR1A, PRKAR1B, PRKCA, PRKCB, PRKCD, PRKCE, PRKCG, PRKCH, PRKCI, PRKCQ, PRKCZ, PRKD1, PRKD2, PRKD3, PRKG1, PRKN, PRL, PRLR, PRMT1, PRMT5, PSMA1, PSMA2, PSMA3, PSMA4, PSMA5, PSMA6, PSMA7, PSMB1, PSMB10, PSMB2, PSMB3, PSMB4, PSMB5, PSMB7, PSMB8, PSMB9, PSMC1, PSMC2, PSMC3, PSMC4, PSMC5, PSMC6, PSMD1, PSMD10, PSMD11, PSMD12, PSMD13, PSMD14, PSMD2, PSMD3, PSMD4, PSMD5, PSMD7, PSMD8, PSME1, PSME2, PSME3, PSME4, PSMF1, PSTPIP1, PTCH2, PTEN, PTGES3, PTK2, PTK2B, PTN, PTPA, PTPN1, PTPN11, PTPN12, PTPN2, PTPRC, PTPRE, PTPRF, PTPRG, PTPRJ, PTPRK, PTPRO, PTTG1, PXN, RAB23, RAB4A, RAB5A, RAC1, RAC2, RAC3, RACK1, RAD17, RAD21, RAF1, RANBP2, RANGAP1, RAP1A, RAP1B, RAPGEF1, RARB, RASA1, RB1, RB1CC1, RBBP4, RBBP5, RBBP7, RBPJ, RBPJL, RBX1, REL, RELA, RELB, RELN, REST, RET, RGS1, RGS16, RHEB, RHOA, RHOB, RHOC, RHOD, RIN1, RIPK2, RNF146, ROBO1, ROBO3, ROCK1, ROCK2, RORA, RORC, RPS27A, RPS6KA3, RPS6KB1, RPS6KB2, RRAGB, RRAGC, RRAS, RRAS2, RUNX1, RUNX2, RUNX3, RXRA, S1PR1, SAP30, SCNN1A, SCNN1B, SEMA4D, SENP1, SESN1, SESN2, SETD1A, SFN, SGK1, SGMS1, SH2B1, SH3BP5, SH3KBP1, SHC1, SHC3, SHC4, SHH, SHOC2, SHOX, SIN3B, SIRT1, SKP1, SKP2, SLC40A1, SLC9A1, SMAD1, SMAD2, SMAD3, SMAD4, SMAD5, SMARCA2, SMARCA4, SMARCB1, SMARCC1, SMARCC2, SMARCD3, SMC3, SMO, SMPD1, SMURF1, SMURF2, SMYD3, SNAI1, SNAI2, SNAI3, SNAP23, SND1, SOAT1, SOCS1, SOCS2, SOCS3, SOCS5, SOCS6, SOCS7, SOD1, SOS1, SOS2, SP1, SP2, SP3, SPHK1, SPI1, SPOP, SPRED1, SPRY2, SPRY4, SQSTM1, SRC, SREBF1, SRF, ST8SIA2, STAM, STAMBP, STAT1, STAT2, STAT3, STAT4, STAT5A, STAT5B, STAT6, STK3, STK4, STUB1, SUFU, SUMO1, SUV39H1, SUZ12, SYK, SYNJ1, TAL1, TBL1X, TBL1XR1, TBP, TCF12, TCF4, TCF7L1, TCF7L2, TEC, TEK, TERT, TESC, TEX15, TFAP2A, TFAP2C, TFDP2, TGFA, TGFB1, THEM4, THPO, THRA, THRB, TIAM1, TLE5, TLR4, TNF, TNFRSF11A, TNFRSF12A, TNFRSF13C, TNFRSF1A, TNFRSF1B, TNFSF11, TNFSF12, TNFSF13B, TNFSF14, TNKS, TNKS2, TP53, TP63, TP73, TRADD, TRAF1, TRAF2, TRAF3, TRAF5, TRAF6, TREM2, TRIB3, TRIM24, TRIM28, TRRAP, TSG101, TSLP, TXNRD2, TYK2, TYROBP, UBC, UBE2C, UBE2D1, UBE2D2, UBE2D3, UBE2E1, UBE2I, UBE2L3, UBE2L6, UBE2S, UBTF, UGCG, ULK1, ULK2, USF1, USP18, USP6NL, USP8, VAV1, VAV2, VAV3, VDAC1, VEGFB, VEGFC, VEGFD, VHL, VTN, WASF1, WASF2, WASL, WDR5, WDR77, WDTC1, WNK1, WNK2, WNK3, WT1, WWP1, WWTR1, XCR1, XPO1, YES1, YWHAB, YWHAE, YWHAG, YWHAZ, ZAP70, ZBTB17, ZEB1, ZFP36, ZFPM1, ZNF263, ZNF280A, ZNF385A, ZNF460

Column: 41540_2025_603_MOESM3_ESM.xlsx-all-target_name_-_universal; 41540_2025_603_MOESM3_ESM.xlsx-DisProt-target_name_-_universal; 41540_2025_603_MOESM3_ESM.xlsx-AlphaFold-target_name_-_universal; 41540_2025_603_MOESM3_ESM.xlsx-IUPred-target_name_-_universal; 41540_2025_603_MOESM3_ESM.xlsx-BPS_all-target_name_-_universal; and 4 more
Genes (50): ABL1, ALK, BCL2, BRAF, BTK, CD19, CD274, CDK4, CDK6, CTLA4, EGFR, ERBB2, FGFR1, FGFR2, FGFR3, FLT1, FLT3, FLT4, HDAC1, HDAC2, HDAC3, HDAC5, HDAC6, HDAC8, IL1B, IL2, IL6, IL6R, JAK1, JAK2, JAK3, KDR, KIT, MET, MS4A1, MTOR, PARP1, PARP2, PARP3, PDCD1, PDGFRA, PDGFRB, PIK3CD, PSMB5, RAF1, RET, SMO, TNFSF11, VEGFA, VEGFB

Column: 41540_2025_603_MOESM3_ESM.xlsx-DisProt-neighbour_name_-_universal; 41540_2025_603_MOESM3_ESM.xlsx-BPS_DisProt-neighbour_name_-_universal
Genes (241): ABL1, AGER, AGT, AIFM1, AKT1, AKT2, ANAPC1, ANXA1, APAF1, APC, AR, ARF6, AURKA, AXIN1, BAK1, BAX, BECN1, BIN1, BLNK, BNIP3, BRCA1, BUB1B, CASP3, CASP7, CASP9, CBX5, CCND1, CCNE1, CCNH, CD19, CD247, CD3D, CD3E, CD3G, CD4, CD79A, CD79B, CD8A, CDC16, CDC20, CDC26, CDC27, CDC37, CDC6, CDKN1A, CDKN1B, CFTR, CHKA, CITED2, CRADD, CREB1, CREBBP, CRK, CSF3, CTBP1, CTNNB1, CUL2, CXCR1, CXCR4, DAXX, DIABLO, DNM1, E2F1, EGFR, EML4, EP300, ERBB2, ESR1, ESR2, ETS1, EZR, FBXO5, FCER1G, FGF2, FLT3, FLT4, FOS, FOXA2, FOXM1, FOXO1, FZR1, GAB1, GAB2, GATA3, GDNF, GHR, GLI3, GMNN, GNB5, GRB2, GSK3B, H3-3A, H4C1, HBEGF, HCK, HDAC1, HIF1A, HNF1A, HRAS, HTT, IFNAR1, IFNLR1, IGF1, IKBKG, IRAK1, IRAK4, IRF5, IRS1, ITGA2B, ITGAV, ITGB1, ITGB3, KDM5B, KIT, KITLG, KLF1, KMT2A, KMT2D, KRAS, LAT, LCK, LYN, MALT1, MAP2K4, MAP2K6, MAP2K7, MAPK1, MAPK10, MAPK3, MAX, MECP2, MET, MTOR, MUC1, MYC, NCK1, NCOA2, NCOA3, NFATC1, NFATC2, NFE2L2, NFKB2, NFKBIA, NKD2, NKX3-1, NOTCH1, NRG1, NSD2, NTRK2, NUMB, OGT, ORC1, PAK1, PAK2, PAK4, PAX5, PDGFB, PGR, PIK3R1, PIM1, PIN1, PLAU, PLCB3, PLK1, PML, POU2F1, PPARG, PPARGC1A, PPP5C, PRKAR1B, PRKCI, PRKN, PRLR, PSMD4, PTEN, PTGES3, PTK2, PTTG1, PXN, RAC1, RAF1, RB1, RB1CC1, RBBP7, RELA, RHEB, RHOA, ROCK1, RORC, RPS6KB1, RXRA, SEMA4D, SESN2, SH3BP5, SH3KBP1, SHC1, SHOC2, SKP2, SLC9A1, SMAD1, SMAD2, SMAD3, SMAD4, SMPD1, SND1, SOD1, SOS1, SP1, SPI1, SPOP, SQSTM1, SRC, STAM, STAMBP, STAT1, STAT2, STAT3, STAT6, STK3, STK4, SUFU, SUMO1, TCF4, TCF7L2, TERT, TGFB1, THEM4, TNFRSF13C, TP53, TP73, TREM2, UBTF, ULK2, USP8, VAV1, VEGFB, VHL, WASF1, XPO1, YWHAZ, ZAP70

Column: 41540_2025_603_MOESM3_ESM.xlsx-AlphaFold-neighbour_name_-_universal; 41540_2025_603_MOESM3_ESM.xlsx-BPS_AlphaFold-neighbour_name_-_universal
Genes (1091): ABI1, ABL1, ABL2, ACP1, ADAM17, AFDN, AGAP2, AGER, AGK, AGRN, AGT, AIFM1, AKAP1, AKAP9, AKR1C3, AKT1, AKT1S1, AKT2, AKT3, ALDH1A2, ALK, AMER1, ANAPC1, ANAPC11, ANGPT1, ANGPT2, ANXA1, APAF1, APC, APOBEC3G, AR, AREG, ARF1, ARF4, ARF6, ARIH1, ARNT, ARPC2, ARPC5, ARRB2, ASH2L, ATAD2, ATF1, ATF2, ATF3, ATF4, ATM, ATR, AURKA, AURKB, AUTS2, AXIN1, AXIN2, B2M, BAK1, BATF, BAX, BCAP31, BCAR1, BCL10, BCL11A, BCL3, BCOR, BDNF, BECN1, BHLHE40, BIK, BIN1, BIRC2, BIRC6, BLK, BLNK, BMAL1, BMX, BNIP3, BNIP3L, BRCA1, BTC, BTK, BTRC, BUB1, BUB1B, BUB3, CAMK2A, CAMK2B, CAMK2D, CAMK2G, CARD9, CARM1, CASK, CASP1, CASP10, CASP3, CASP4, CASP7, CASP8, CASP9, CASTOR1, CASTOR2, CBFB, CBL, CBLB, CBLC, CBX1, CBX5, CCL14, CCNA2, CCND1, CCNE1, CCNE2, CCNH, CCR1, CCR10, CCR2, CCR3, CCR4, CCR5, CCR6, CCR7, CCR8, CCR9, CD19, CD247, CD28, CD3D, CD3E, CD3G, CD4, CD40, CD40LG, CD55, CD79A, CD79B, CD80, CD86, CD8A, CD8B, CDC16, CDC20, CDC25A, CDC26, CDC27, CDC37, CDC42, CDC6, CDH1, CDH5, CDK1, CDK2, CDK4, CDK5, CDK7, CDKN1A, CDKN1B, CDKN2C, CDKN2D, CEBPA, CEBPB, CEBPD, CFTR, CHD9, CHKA, CHUK, CISH, CITED1, CITED2, CKS1B, CLOCK, CNTF, COMP, COP1, CRADD, CREB1, CREB3, CREB3L1, CREB3L4, CREB5, CREBBP, CREM, CRK, CRKL, CRTC2, CSF1, CSF1R, CSF2, CSF2RB, CSF3, CSF3R, CSH1, CSK, CSNK1A1, CSNK1D, CSNK1E, CTBP1, CTCF, CTNNA1, CTNNB1, CTNND1, CTSB, CTSC, CTSD, CTSF, CTSH, CTSL, CTSO, CTSS, CTSV, CTSW, CTSZ, CUL1, CUL2, CUL3, CUL5, CX3CR1, CXCR1, CXCR2, CXCR3, CXCR4, CXCR5, CXCR6, CYFIP1, CYFIP2, CYTH2, DAB1, DAB2IP, DAXX, DEPTOR, DHRS2, DIABLO, DNAJA3, DNM1, DNM2, DOCK7, DOK2, DPEP1, DPY30, DVL2, DVL3, E2F1, E2F2, E2F3, E2F4, E2F5, E2F6, EBP, ECD, EDN1, EDNRA, EED, EFNA1, EFNA2, EFNA3, EFNA4, EGF, EGFR, EGLN1, EGLN3, EGR1, ELK1, ELOB, ELOC, EML4, ENAH, EP300, EPAS1, EPHA1, EPHA3, EPHA4, EPHA5, EPHA6, EPHA7, EPHB1, EPHB2, EPHB4, EPHB6, EPO, EPOR, EPS15, EPS8, ERBB2, ERBB4, ERBIN, ESR1, ESR2, ETS1, ETS2, EZR, FABP1, FADD, FBXL7, FBXO5, FBXW11, FBXW7, FCER1A, FCER1G, FCGR2B, FCGR3A, FER, FES, FGF1, FGF10, FGF16, FGF18, FGF19, FGF2, FGF21, FGF23, FGF3, FGF4, FGF5, FGF7, FGF8, FGF9, FGFBP1, FGFR1, FGFR2, FGFR3, FGFR4, FGR, FKBP1A, FKBP8, FLI1, FLT1, FLT3, FLT3LG, FLT4, FOS, FOSB, FOSL1, FOSL2, FOXA1, FOXA2, FOXF1, FOXM1, FOXO1, FOXO3, FRS2, FYN, FZD2, FZD3, FZR1, GAB1, GAB2, GABPA, GADD45A, GATA1, GATA2, GATA3, GDNF, GFRA1, GHR, GLI1, GLI2, GLI3, GMNN, GNAI1, GNAI2, GNAI3, GNAO1, GNAZ, GNB3, GNB4, GNB5, GNG11, GNG12, GNG13, GNG2, GNG3, GNG4, GNG5, GNG7, GNG8, GRAP2, GRB10, GRB2, GRHL3, GSDMD, GSK3B, GTF2I, GTSE1, GZMB, H1-3, H3-3A, H3C1, H4C1, HAMP, HBEGF, HCK, HCST, HDAC1, HDAC2, HDAC3, HECW1, HELZ2, HERC5, HES5, HES6, HEY1, HEY2, HEYL, HGS, HIF1A, HIF3A, HIPK2, HIVEP3, HLA-A, HLA-DPA1, HLA-DPB1, HLA-DQA1, HLA-DRA, HLA-DRB1, HLA-DRB5, HLA-E, HLF, HNF1A, HNF4A, HNF4G, HNRNPR, HOXB9, HOXC5, HOXC6, HPN, HRAS, HSF1, HSP90AA1, HSPG2, HTT, HUS1, IBTK, IFNA1, IFNA21, IFNA8, IFNAR1, IFNAR2, IFNB1, IFNE, IFNG, IFNGR1, IFNGR2, IFNL3, IFNLR1, IGBP1, IGF1, IGF1R, IGF2, IGFALS, IGFBP3, IHH, IKBKB, IKBKG, IKZF3, IL10, IL10RA, IL10RB, IL11, IL12A, IL12B, IL12RB1, IL13, IL13RA2, IL15, IL15RA, IL17D, IL19, IL1B, IL1R1, IL1R2, IL1RAP, IL1RN, IL2, IL20, IL20RA, IL21, IL21R, IL22, IL22RA1, IL23A, IL23R, IL24, IL27, IL27RA, IL2RA, IL2RB, IL2RG, IL3, IL33, IL33R, IL3RA, IL4, IL4R, IL5, IL6R, IL6ST, IL7, IL7R, IL9, INPP5D, INSR, IRAK1, IRAK4, IRF1, IRF4, IRF5, IRF9, IRS1, IRS2, IRS4, ISG15, ITCH, ITGA1, ITGA2, ITGA2B, ITGA3, ITGA6, ITGAM, ITGAV, ITGB1, ITGB2, ITGB3, ITGB4, ITK, JAK1, JAK2, JAK3, JUNB, JUND, JUP, KAT2A, KAT2B, KCNH2, KDM5B, KDM6A, KDR, KIAA1549, KIT, KITLG, KLF1, KLRD1, KLRK1, KMT2A, KMT2B, KMT2C, KMT2D, KMT2E, KPNB1, KRAS, KRT6A, KSR1, LAT, LCK, LCP2, LEF1, LEP, LEPR, LIF, LIFR, LIMD1, LPAR1, LPAR2, LPIN1, LRIG1, LRP8, LRPPRC, LTA, LTB, LTBR, LYN, MAD2L1, MAF, MAF1, MAGEA12, MAGEA2, MAGEA3, MAGEB2, MALT1, MAML1, MAML2, MAP2K1, MAP2K2, MAP2K3, MAP2K4, MAP2K5, MAP2K6, MAP2K7, MAP3K1, MAP3K11, MAP3K2, MAP3K3, MAP3K5, MAP4K1, MAPK1, MAPK10, MAPK13, MAPK3, MAPK6, MAPK8, MAPK9, MATK, MAX, MDK, MECOM, MECP2, MED1, MEF2C, MEF2D, MET, MITF, MMP9, MPL, MS4A2, MST1, MST1R, MTF2, MTOR, MUC1, MYBL1, MYC, MYD88, MYO6, MYOD1, MYOG, NACC1, NCK1, NCKAP1, NCKAP1L, NCOA1, NCOA2, NCOA3, NCOA6, NFATC1, NFATC2, NFATC3, NFE2, NFE2L2, NFIC, NFKB2, NFKBIA, NFKBIB, NFYA, NGF, NGFR, NKD2, NKX3-1, NLRP3, NOD2, NOP53, NOS2, NOS3, NOTCH1, NOTCH2, NOTCH3, NOTCH4, NPAS2, NR0B2, NR1H3, NR3C1, NR4A1, NR4A3, NRF1, NRG1, NRG2, NSD2, NTF3, NTF4, NTRK1, NTRK2, NTRK3, NUMB, NUP210, OGT, ORC1, OSM, OSMR, PAG1, PAGR1, PAK1, PAK2, PAK4, PAK5, PAK6, PAPSS1, PAX5, PAXIP1, PCNA, PDGFB, PDGFC, PDGFD, PDGFRA, PDGFRB, PDK1, PDK2, PDPK1, PEBP1, PECAM1, PGF, PGR, PHB1, PHF19, PHLPP1, PIAS3, PIAS4, PICALM, PIK3C2B, PIK3C2G, PIK3CD, PIK3R1, PIK3R2, PIK3R5, PIK3R6, PIM1, PIN1, PIP5K1C, PKN1, PLAU, PLAUR, PLCB2, PLCB3, PLCB4, PLCG1, PLCG2, PLD1, PLD2, PLK1, PML, POU2F1, POU2F2, POU4F1, PPARA, PPARD, PPARG, PPARGC1A, PPP1CA, PPP1CB, PPP1CC, PPP2CA, PPP2R1A, PPP2R1B, PPP2R2A, PPP2R2B, PPP2R2C, PPP2R2D, PPP2R3A, PPP2R3B, PPP2R5C, PPP2R5E, PPP4C, PPP5C, PPP6C, PRAME, PREX1, PRICKLE1, PRKAR1A, PRKAR1B, PRKCA, PRKCB, PRKCD, PRKCE, PRKCG, PRKCH, PRKCI, PRKCQ, PRKCZ, PRKD1, PRKD2, PRKD3, PRKG1, PRKN, PRL, PRLR, PRMT1, PRMT5, PSMA1, PSMA2, PSMA3, PSMA4, PSMA5, PSMA6, PSMA7, PSMB1, PSMB10, PSMB2, PSMB3, PSMB4, PSMB5, PSMB7, PSMB8, PSMB9, PSMC1, PSMC2, PSMC3, PSMC4, PSMC5, PSMC6, PSMD1, PSMD10, PSMD11, PSMD12, PSMD13, PSMD14, PSMD2, PSMD3, PSMD4, PSMD5, PSMD7, PSMD8, PSME1, PSME2, PSME3, PSME4, PSMF1, PSTPIP1, PTCH2, PTEN, PTGES3, PTK2, PTK2B, PTN, PTPA, PTPN1, PTPN11, PTPN12, PTPN2, PTPRC, PTPRE, PTPRF, PTPRG, PTPRJ, PTPRK, PTPRO, PTTG1, PXN, RAB23, RAB4A, RAB5A, RAC1, RAC2, RAC3, RACK1, RAD17, RAD21, RAF1, RANBP2, RANGAP1, RAP1A, RAP1B, RAPGEF1, RARB, RASA1, RB1, RB1CC1, RBBP4, RBBP5, RBBP7, RBPJ, RBPJL, RBX1, REL, RELA, RELB, RELN, REST, RET, RGS1, RGS16, RHEB, RHOA, RHOB, RHOC, RHOD, RIN1, RIPK2, RNF146, ROBO1, ROBO3, ROCK1, ROCK2, RORA, RORC, RPS27A, RPS6KA3, RPS6KB1, RPS6KB2, RRAGB, RRAGC, RRAS, RRAS2, RUNX1, RUNX2, RUNX3, RXRA, S1PR1, SAP30, SCNN1A, SCNN1B, SEMA4D, SENP1, SESN1, SESN2, SETD1A, SFN, SGK1, SGMS1, SH2B1, SH3BP5, SH3KBP1, SHC1, SHC3, SHC4, SHH, SHOC2, SHOX, SIN3B, SIRT1, SKP1, SKP2, SLC40A1, SLC9A1, SMAD1, SMAD2, SMAD3, SMAD4, SMAD5, SMARCA2, SMARCA4, SMARCB1, SMARCC1, SMARCC2, SMARCD3, SMC3, SMO, SMPD1, SMURF1, SMURF2, SMYD3, SNAI1, SNAI2, SNAI3, SNAP23, SND1, SOAT1, SOCS1, SOCS2, SOCS3, SOCS5, SOCS6, SOCS7, SOD1, SOS1, SOS2, SP1, SP2, SP3, SPHK1, SPI1, SPOP, SPRED1, SPRY2, SPRY4, SQSTM1, SRC, SREBF1, SRF, ST8SIA2, STAM, STAMBP, STAT1, STAT2, STAT3, STAT4, STAT5A, STAT5B, STAT6, STK3, STK4, STUB1, SUFU, SUMO1, SUV39H1, SUZ12, SYK, SYNJ1, TAL1, TBL1X, TBL1XR1, TBP, TCF12, TCF4, TCF7L1, TCF7L2, TEC, TEK, TERT, TESC, TEX15, TFAP2A, TFAP2C, TFDP2, TGFA, TGFB1, THEM4, THPO, THRA, THRB, TIAM1, TLE5, TLR4, TNF, TNFRSF11A, TNFRSF12A, TNFRSF13C, TNFRSF1A, TNFRSF1B, TNFSF11, TNFSF12, TNFSF13B, TNFSF14, TNKS, TNKS2, TP53, TP63, TP73, TRADD, TRAF1, TRAF2, TRAF3, TRAF5, TRAF6, TREM2, TRIB3, TRIM24, TRIM28, TRRAP, TSG101, TSLP, TYK2, TYROBP, UBC, UBE2C, UBE2D1, UBE2D2, UBE2D3, UBE2E1, UBE2I, UBE2L3, UBE2L6, UBE2S, UBTF, UGCG, ULK1, ULK2, USF1, USP18, USP6NL, USP8, VAV1, VAV2, VAV3, VDAC1, VEGFB, VEGFC, VEGFD, VHL, VTN, WASF1, WASF2, WASL, WDR5, WDR77, WDTC1, WNK1, WNK2, WNK3, WT1, WWP1, WWTR1, XCR1, XPO1, YES1, YWHAB, YWHAE, YWHAG, YWHAZ, ZAP70, ZBTB17, ZEB1, ZFP36, ZFPM1, ZNF263, ZNF280A, ZNF385A, ZNF460

Column: 41540_2025_603_MOESM3_ESM.xlsx-BPS_combined-neighbour_name_-_universal
Genes (1273): ABI1, ABL1, ABL2, ACP1, ADAM10, ADAM17, AFDN, AGAP2, AGER, AGK, AGRN, AGT, AIFM1, AKAP1, AKAP9, AKR1C3, AKT1, AKT1S1, AKT2, AKT3, ALDH1A2, ALK, AMER1, AMPH, ANAPC1, ANAPC10, ANAPC11, ANAPC15, ANAPC16, ANAPC2, ANAPC4, ANAPC5, ANAPC7, ANGPT1, ANGPT2, ANGPT4, ANXA1, APAF1, APC, APOBEC3G, AR, AREG, ARF1, ARF4, ARF6, ARIH1, ARNT, ARPC2, ARPC3, ARPC4, ARPC5, ARRB2, ASH2L, ATAD2, ATF1, ATF2, ATF3, ATF4, ATF6B, ATG101, ATG13, ATM, ATP6V1B2, ATR, AURKA, AURKB, AUTS2, AXIN1, AXIN2, AXL, B2M, BAD, BAIAP2, BAK1, BATF, BAX, BBC3, BCAP31, BCAR1, BCL10, BCL11A, BCL2, BCL2L1, BCL2L11, BCL3, BCOR, BCR, BDNF, BECN1, BHLHE40, BID, BIK, BIN1, BIRC2, BIRC6, BLK, BLNK, BMAL1, BMX, BNIP3, BNIP3L, BOC, BRAF, BRAP, BRCA1, BRK1, BTC, BTK, BTRC, BUB1, BUB1B, BUB3, CALM3, CAMK2A, CAMK2B, CAMK2D, CAMK2G, CARD9, CARM1, CASK, CASP1, CASP10, CASP3, CASP4, CASP7, CASP8, CASP9, CASTOR1, CASTOR2, CBFB, CBL, CBLB, CBLC, CBX1, CBX5, CCL14, CCNA2, CCND1, CCNE1, CCNE2, CCNH, CCNT2, CCR1, CCR10, CCR2, CCR3, CCR4, CCR5, CCR6, CCR7, CCR8, CCR9, CD19, CD247, CD274, CD28, CD3D, CD3E, CD3G, CD4, CD40, CD40LG, CD55, CD79A, CD79B, CD80, CD86, CD8A, CD8B, CDC16, CDC20, CDC23, CDC25A, CDC26, CDC27, CDC37, CDC42, CDC6, CDH1, CDH2, CDH5, CDK1, CDK2, CDK4, CDK5, CDK7, CDKN1A, CDKN1B, CDKN2C, CDKN2D, CEBPA, CEBPB, CEBPD, CFTR, CHD9, CHKA, CHKB, CHMP3, CHUK, CISH, CITED1, CITED2, CKS1B, CLOCK, CNTF, COMP, COP1, CRADD, CREB1, CREB3, CREB3L1, CREB3L2, CREB3L3, CREB3L4, CREB5, CREBBP, CREM, CRK, CRKL, CRTC2, CSF1, CSF1R, CSF2, CSF2RA, CSF2RB, CSF3, CSF3R, CSH1, CSH2, CSK, CSNK1A1, CSNK1D, CSNK1E, CSNK2A2, CTBP1, CTCF, CTF1, CTNNA1, CTNNB1, CTNND1, CTSB, CTSC, CTSD, CTSF, CTSH, CTSL, CTSO, CTSS, CTSV, CTSW, CTSZ, CUL1, CUL2, CUL3, CUL5, CX3CR1, CXCR1, CXCR2, CXCR3, CXCR4, CXCR5, CXCR6, CYFIP1, CYFIP2, CYTH2, DAB1, DAB2IP, DAPP1, DAXX, DDIT3, DEAF1, DEPTOR, DHRS2, DIABLO, DNAJA3, DNM1, DNM2, DOCK7, DOK2, DPEP1, DPY30, DVL2, DVL3, E2F1, E2F2, E2F3, E2F4, E2F5, E2F6, EBP, ECD, ECE1, EDN1, EDNRA, EED, EFNA1, EFNA2, EFNA3, EFNA4, EFNA5, EGF, EGFR, EGLN1, EGLN3, EGR1, ELK1, ELOB, ELOC, EML4, ENAH, EP300, EPAS1, EPHA1, EPHA3, EPHA4, EPHA5, EPHA6, EPHA7, EPHB1, EPHB2, EPHB4, EPHB6, EPN1, EPO, EPOR, EPS15, EPS8, ERBB2, ERBB4, ERBIN, ERRFI1, ESR1, ESR2, ETS1, ETS2, EZH2, EZR, FABP1, FADD, FAM131B, FANK1, FBXL7, FBXO5, FBXW11, FBXW7, FCER1A, FCER1G, FCGR2B, FCGR3A, FER, FES, FGF1, FGF10, FGF16, FGF17, FGF18, FGF19, FGF2, FGF20, FGF21, FGF22, FGF23, FGF3, FGF4, FGF5, FGF6, FGF7, FGF8, FGF9, FGFBP1, FGFR1, FGFR2, FGFR3, FGFR4, FGR, FKBP1A, FKBP8, FLI1, FLT1, FLT3, FLT3LG, FLT4, FOS, FOSB, FOSL1, FOSL2, FOXA1, FOXA2, FOXF1, FOXM1, FOXO1, FOXO3, FRS2, FYN, FZD2, FZD3, FZR1, GAB1, GAB2, GABPA, GADD45A, GATA1, GATA2, GATA3, GDNF, GFRA1, GH2, GHR, GLI1, GLI2, GLI3, GMNN, GNAI1, GNAI2, GNAI3, GNAO1, GNAZ, GNB3, GNB4, GNB5, GNG10, GNG11, GNG12, GNG13, GNG2, GNG3, GNG4, GNG5, GNG7, GNG8, GRAP, GRAP2, GRB10, GRB2, GRHL3, GSDMD, GSK3B, GTF2I, GTSE1, GZMB, H1-3, H1-4, H3-3A, H3C1, H4C1, HAMP, HBEGF, HCFC1, HCK, HCST, HDAC1, HDAC2, HDAC3, HDAC6, HECW1, HELZ2, HERC5, HES1, HES5, HES6, HEY1, HEY2, HEYL, HGF, HGS, HIF1A, HIF3A, HIPK2, HIRA, HIVEP3, HLA-A, HLA-DPA1, HLA-DPB1, HLA-DQA1, HLA-DQA2, HLA-DQB1, HLA-DQB2, HLA-DRA, HLA-DRB1, HLA-DRB3, HLA-DRB4, HLA-DRB5, HLA-E, HLF, HNF1A, HNF4A, HNF4G, HNRNPR, HOXB9, HOXC5, HOXC6, HPN, HRAS, HSF1, HSP90AA1, HSPG2, HTT, HUS1, IBTK, IFNA1, IFNA10, IFNA14, IFNA16, IFNA17, IFNA21, IFNA4, IFNA5, IFNA6, IFNA7, IFNA8, IFNAR1, IFNAR2, IFNB1, IFNE, IFNG, IFNGR1, IFNGR2, IFNK, IFNL1, IFNL2, IFNL3, IFNLR1, IFNW1, IGBP1, IGF1, IGF1R, IGF2, IGFALS, IGFBP3, IGH, IGL, IGLL5, IHH, IKBKB, IKBKG, IKZF3, IL10, IL10RA, IL10RB, IL11, IL11RA, IL12A, IL12B, IL12RB1, IL12RB2, IL13, IL13RA1, IL13RA2, IL15, IL15RA, IL17D, IL19, IL1B, IL1R1, IL1R2, IL1RAP, IL1RN, IL2, IL20, IL20RA, IL21, IL21R, IL22, IL22RA1, IL22RA2, IL23A, IL23R, IL24, IL27, IL27RA, IL2RA, IL2RB, IL2RG, IL3, IL33, IL33R, IL3RA, IL4, IL4R, IL5, IL5RA, IL6, IL6R, IL6ST, IL7, IL7R, IL9, INPP5D, INSR, IPCEF1, IRAK1, IRAK4, IRF1, IRF4, IRF5, IRF9, IRS1, IRS2, IRS4, ISG15, ITCH, ITGA1, ITGA2, ITGA2B, ITGA3, ITGA6, ITGAM, ITGAV, ITGB1, ITGB1BP1, ITGB2, ITGB3, ITGB4, ITK, JAK1, JAK2, JAK3, JUNB, JUND, JUP, KAT2A, KAT2B, KCNH2, KDM5B, KDM6A, KDR, KIAA1549, KIT, KITLG, KLF1, KLHL12, KLRC2, KLRD1, KLRK1, KMT2A, KMT2B, KMT2C, KMT2D, KMT2E, KPNB1, KRAS, KRT6A, KSR1, LAT, LCK, LCP2, LEF1, LEP, LEPR, LIF, LIFR, LIMD1, LOC102723407, LPAR1, LPAR2, LPIN1, LRIG1, LRP8, LRPPRC, LTA, LTB, LTBR, LYN, MAD2L1, MAF, MAF1, MAGEA12, MAGEA2, MAGEA3, MAGEB1, MAGEB2, MALT1, MAML1, MAML2, MAP2K1, MAP2K2, MAP2K3, MAP2K4, MAP2K5, MAP2K6, MAP2K7, MAP3K1, MAP3K11, MAP3K2, MAP3K3, MAP3K5, MAP4K1, MAPK1, MAPK10, MAPK11, MAPK13, MAPK3, MAPK6, MAPK8, MAPK9, MATK, MAX, MDK, MDM2, MECOM, MECP2, MED1, MEF2A, MEF2C, MEF2D, MET, METTL3, MITF, MMP2, MMP9, MNAT1, MPL, MRAS, MS4A2, MST1, MST1R, MTF2, MTG1, MTOR, MUC1, MUSK, MYBL1, MYC, MYD88, MYO6, MYOD1, MYOG, MYT1, NACC1, NCK1, NCK2, NCKAP1, NCKAP1L, NCOA1, NCOA2, NCOA3, NCOA6, NCOR2, NFATC1, NFATC2, NFATC3, NFE2, NFE2L2, NFIC, NFKB2, NFKBIA, NFKBIB, NFYA, NGF, NGFR, NKD2, NKX3-1, NLRP3, NOD2, NOP53, NOS2, NOS3, NOTCH1, NOTCH2, NOTCH3, NOTCH4, NOXA1, NPAS2, NR0B2, NR1H3, NR3C1, NR4A1, NR4A3, NRF1, NRG1, NRG2, NRG4, NRTN, NSD2, NTF3, NTF4, NTRK1, NTRK2, NTRK3, NUMB, NUP153, NUP210, OGT, ORC1, OSM, OSMR, PAG1, PAGR1, PAK1, PAK2, PAK3, PAK4, PAK5, PAK6, PAPSS1, PAX5, PAXIP1, PCNA, PDCD1, PDCD1LG2, PDGFB, PDGFC, PDGFD, PDGFRA, PDGFRB, PDK1, PDK2, PDPK1, PEBP1, PECAM1, PGF, PGR, PHB1, PHF19, PHLPP1, PIAS3, PIAS4, PICALM, PIK3AP1, PIK3C2B, PIK3C2G, PIK3CD, PIK3R1, PIK3R2, PIK3R5, PIK3R6, PIM1, PIN1, PIP5K1C, PKN1, PLAU, PLAUR, PLCB2, PLCB3, PLCB4, PLCG1, PLCG2, PLD1, PLD2, PLEKHG5, PLK1, PMF1, PML, POLR3A, POU2F1, POU2F2, POU4F1, POU5F1, PPARA, PPARD, PPARG, PPARGC1A, PPID, PPP1CA, PPP1CB, PPP1CC, PPP2CA, PPP2CB, PPP2R1A, PPP2R1B, PPP2R2A, PPP2R2B, PPP2R2C, PPP2R2D, PPP2R3A, PPP2R3B, PPP2R3C, PPP2R5A, PPP2R5B, PPP2R5C, PPP2R5D, PPP2R5E, PPP4C, PPP5C, PPP6C, PRAME, PREX1, PRICKLE1, PRKACG, PRKAR1A, PRKAR1B, PRKAR2B, PRKCA, PRKCB, PRKCD, PRKCE, PRKCG, PRKCH, PRKCI, PRKCQ, PRKCZ, PRKD1, PRKD2, PRKD3, PRKG1, PRKN, PRL, PRLR, PRMT1, PRMT5, PRNP, PSMA1, PSMA2, PSMA3, PSMA4, PSMA5, PSMA6, PSMA7, PSMA8, PSMB1, PSMB10, PSMB11, PSMB2, PSMB3, PSMB4, PSMB5, PSMB7, PSMB8, PSMB9, PSMC1, PSMC2, PSMC3, PSMC4, PSMC5, PSMC6, PSMD1, PSMD10, PSMD11, PSMD12, PSMD13, PSMD14, PSMD2, PSMD3, PSMD4, PSMD5, PSMD6, PSMD7, PSMD8, PSME1, PSME2, PSME3, PSME4, PSMF1, PSTPIP1, PTCH2, PTEN, PTGES3, PTGS2, PTK2, PTK2B, PTN, PTPA, PTPN1, PTPN11, PTPN12, PTPN2, PTPN3, PTPRC, PTPRE, PTPRF, PTPRG, PTPRJ, PTPRK, PTPRO, PTTG1, PXN, RAB23, RAB4A, RAB5A, RAC1, RAC2, RAC3, RACK1, RAD17, RAD21, RAD9A, RAF1, RANBP2, RANBP9, RANGAP1, RAP1A, RAP1B, RAPGEF1, RARB, RASA1, RB1, RB1CC1, RBBP4, RBBP5, RBBP7, RBPJ, RBPJL, RBX1, REL, RELA, RELB, RELN, REST, RET, RGS1, RGS16, RHEB, RHOA, RHOB, RHOC, RHOD, RIN1, RIPK2, RNF146, ROBO1, ROBO3, ROCK1, ROCK2, RORA, RORC, RPS27A, RPS6KA3, RPS6KB1, RPS6KB2, RRAGA, RRAGB, RRAGC, RRAGD, RRAS, RRAS2, RUNX1, RUNX2, RUNX3, RXRA, S1PR1, SAMTOR, SAP18, SAP30, SCNN1A, SCNN1B, SCNN1D, SCNN1G, SEM1, SEMA4D, SENP1, SESN1, SESN2, SETD1A, SFN, SGK1, SGMS1, SH2B1, SH2B3, SH2D2A, SH3BP5, SH3KBP1, SHB, SHC1, SHC2, SHC3, SHC4, SHH, SHOC2, SHOX, SIN3B, SIRT1, SKP1, SKP2, SLA, SLC40A1, SLC9A1, SMAD1, SMAD2, SMAD3, SMAD4, SMAD5, SMARCA2, SMARCA4, SMARCB1, SMARCC1, SMARCC2, SMARCD3, SMC3, SMO, SMPD1, SMURF1, SMURF2, SMYD3, SNAI1, SNAI2, SNAI3, SNAP23, SND1, SOAT1, SOCS1, SOCS2, SOCS3, SOCS5, SOCS6, SOCS7, SOD1, SOS1, SOS2, SP1, SP2, SP3, SPHK1, SPI1, SPOP, SPRED1, SPRY2, SPRY4, SQSTM1, SRC, SRCAP, SREBF1, SRF, ST8SIA2, STAM, STAM2, STAMBP, STAP1, STAT1, STAT2, STAT3, STAT4, STAT5A, STAT5B, STAT6, STK3, STK4, STUB1, SUFU, SUMO1, SUV39H1, SUZ12, SYK, SYNJ1, TADA2B, TAF1A, TAF1B, TAF1C, TAF1D, TAL1, TANK, TBL1X, TBL1XR1, TBP, TCF12, TCF4, TCF7L1, TCF7L2, TEC, TEK, TERT, TESC, TEX15, TFAP2A, TFAP2C, TFDP2, TGFA, TGFB1, TGS1, THAP7, THEM4, THPO, THRA, THRB, TIAM1, TLE5, TLR4, TNF, TNFRSF11A, TNFRSF12A, TNFRSF13C, TNFRSF1A, TNFRSF1B, TNFSF11, TNFSF12, TNFSF13B, TNFSF14, TNKS, TNKS2, TP53, TP63, TP73, TRADD, TRAF1, TRAF2, TRAF3, TRAF5, TRAF6, TRB, TREM2, TRIB3, TRIM24, TRIM28, TRRAP, TSC1, TSC2, TSG101, TSLP, TWIST1, TXK, TXNRD2, TYK2, TYROBP, UBA52, UBC, UBE2C, UBE2D1, UBE2D2, UBE2D3, UBE2E1, UBE2I, UBE2L3, UBE2L6, UBE2S, UBTF, UGCG, ULK1, ULK2, USF1, USF2, USP18, USP6NL, USP8, VAV1, VAV2, VAV3, VDAC1, VEGFA, VEGFB, VEGFC, VEGFD, VHL, VTN, WASF1, WASF2, WASL, WDR5, WDR77, WDR83, WDTC1, WNK1, WNK2, WNK3, WNK4, WT1, WWP1, WWTR1, XCR1, XPO1, YAP1, YES1, YWHAB, YWHAE, YWHAG, YWHAZ, ZAP70, ZBTB17, ZBTB35, ZEB1, ZFP36, ZFPM1, ZFYVE28, ZIM2, ZNF175, ZNF263, ZNF280A, ZNF280B, ZNF385A, ZNF460, ZNF587, ZNF595, ZNF718, ZNF805, ZSWIM8
